Paper: PMC13776860 (part 3 of 4)
Source: Rummagene, which extracts columns of genes from supplementary tables. Genes are given as human symbols even where the study used another organism, and not in the table's order.

Column: jcb_202512170_datas2.xlsx-siNups_cyto_vs_siNups_int-gene_name
Genes (1214): FAM3A, HNRNPA2B1, SLC7A6, PIF1, TNK1, NECAB3, DECR2, DHX30, CUL7, IPPK, BIN1, DLG4, EPS8L2, TNFAIP3, TET3, RPP14, ZZEF1, CEP63, FAAH2, POGZ, PPT2, REPS1, PRKRIP1, GSTZ1, LRRK1, AMMECR1L, TTC9C, ANKRD11, RAB3GAP2, NCKIPSD, NCBP2, ZNF530, ENAH, RPL13A, FASTKD3, AMFR, PPP4R3A, AFTPH, RIPK1, TXNL4A, FANK1, GRINA, GALK2, ANXA8, ADCK1, COA1, PIGQ, DIP2A, FOSL1, ZNF888, TRAPPC6B, GLYCTK, ABHD3, VLDLR, SAMD11, PPP4C, CEP72, DCBLD1, ATP7A, STARD4, CLTCL1, SAP30L, BYSL, TINAGL1, KCTD18, PARL, FNBP4, GATD1, PTK2, CERS5, GARS1, TP53I13, GPN2, SCRIB, CDR2, KDM6A, SLC25A26, NEK4, NDUFS4, TNFAIP8, ASNS, ALG8, TRIM66, SLC25A13, KSR1, ST6GALNAC6, WDR59, PSME2, EME2, KLHL12, NMRAL1, DENND2B, ACAA1, STXBP2, PITPNB, PCK2, ARSA, NEMF, CCDC150, ZNF136, DTX2, CTSA, ATP9B, SLC25A28, PCCA, NUDT4, TMBIM6, SH3TC1, ZCCHC17, GNPTG, ARHGAP27, UBE2V1, OGDHL, CASP8, NEU3, BTAF1, ARFGAP2, EXOSC8, PRPSAP2, MYSM1, ZC3H7A, ULK4, PLSCR3, DDX1, CC2D2A, RSRP1, UNC13D, ACTG1, HAT1, CACFD1, DAB2, SLC23A2, CCDC24, UPP1, ZNF101, ARHGAP12, SLC3A2, PABPC4, DHPS, MTHFSD, BSCL2, SLC43A1, BABAM1, EML2, ZNF561, HELLS, PLEKHA7, PDHB, MTRR, CHTF18, STAMBP, OCIAD2, NEK1, MARK3, CHTOP, MCIDAS, TBL2, VPS45, MAP3K6, UCKL1, ALAS1, PHRF1, HMGCL, CDC14A, DNAJC25, EWSR1, WDR62, LRCH4, ABHD14B, KIF2C, RBBP7, NFIA, MTO1, ATG4D, PCNT, ZNF92, OSGEPL1, FOXP1, MTG1, ERCC1, CCM2, TAF1, ERLEC1, TACC2, SF3B3, RPL41, METTL4, NIPAL1, RABL2B, SBF1, CACNB2, SETD4, MCTP2, PREPL, ANXA2, TRA2B, PIP4K2A, ZNF654, METTL27, RPL22L1, RPS6KB2, TLE4, TRAPPC2L, CC2D2B, GGT1, COASY, DDX41, SUCO, PDE10A, ATXN2, NADK, PPIA, PKD1L2, DDX52, TAF6, GABRE, CLCC1, PGM3, HAGHL, UBE2Q2, NFKBIA, FPGS, TAB3, ABCC3, KMT2C, RNF215, ZNF23, RO60, SLTM, ILKAP, TGOLN2, CRIM1, RTEL1, RETSAT, HECTD4, KRABD4, KMT2A, ZNF283, HDAC6, CNOT2, GOLGA8A, PINX1, FSCN2, BLZF1, WDR45, KIF16B, EPN2, TUT4, WDFY2, WNK1, RBM8A, PPM1N, GRB10, LIG1, METTL22, TDP1, DAG1, RNF13, ACSL1, UBE3B, AP1G2, ABCB6, CHD1L, EXOC2, ADGRG2, PRKX, SMARCA4, ZCCHC10, SRBD1, ISCU, EFNA1, ADM, MCM7, PPP1R13B, DPH7, ADAM15, RBM34, LSM7, MIB2, SH3GLB1, RAD51AP1, PPARGC1B, ADAM8, IFT172, RPL7A, FGFR3, NTMT1, YKT6, TMEM44, MCM9, DRAP1, IL32, LRRC49, FANCL, C1orf159, THRB, LPCAT4, ALG11, MED16, INPP1, CD44, ATXN7, VEZT, CLSPN, TJAP1, CTDP1, TARS3, ALDH16A1, ITPA, INPP5B, PNPLA7, CLK3, ZSCAN31, CNDP2, PTPN4, POLM, FANCA, ALKBH1, VPS29, RNF145, RABGGTA, ATPSCKMT, FAM149B1, CCNT2, ALKBH6, KLF4, BRD2, SMNDC1, PSMD6, SNAP25, MICA, E2F6, SVOPL, GADD45A, PML, PUM1, RAD54B, AP3S2, FBLIM1, PER1, NT5C, NUP35, E2F4, HBEGF, ICMT, POMT2, AGO1, CLHC1, DESI1, NPIPA1, ALKBH3, ZNF202, EIF2D, CNBP, ADCK5, TRABD, SERPINH1, CCDC66, SRRT, NSUN3, PRMT2, SMARCD2, PITPNM2, ADAMTS6, PLAGL1, SLC38A7, DTWD1, CHPF, PARP9, ACBD4, RPL10A, AKAP8L, HIKESHI, TBC1D12, CDCA3, POC1B, RHOT2, SRSF6, PUS10, UBE2J2, EIF1AD, FGFR1OP2, TRAPPC14, TLN2, C21orf58, DSTYK, PIK3C2B, PACRGL, HNRNPC, AFMID, PPIE, PLK3, MATCAP1, ZNF614, MPHOSPH8, ANAPC5, PGAP3, POLG, FBF1, HDAC7, CFAP70, FAN1, RHBDF1, ZSWIM7, ACTR3B, KDM3A, TIMELESS, DNAJC2, SNRNP48, GTF2H4, MTMR2, DLG1, CUL9, SCARB1, SSRP1, PGGT1B, UBXN11, NDUFS8, WDR27, LRRC51, HUWE1, WDR37, IMPA1, COL7A1, SNX6, MGAT5B, DPM1, PRR5L, RABEPK, SHANK3, MIGA1, MOV10, EMC9, SLC37A3, EPGN, TAF1D, TRIM32, NINL, ATP11B, PRUNE1, CDC25A, KCNK1, RAB26, KIN, TTLL3, RHBDF2, DMPK, FTSJ1, RNF123, IPO4, MAN2C1, PLEKHG4, CABLES1, PRR3, PRKAG2, FBXW2, THOC1, PRKAG1, EME1, ASPSCR1, KLHL36, KCNAB2, CAMTA2, QRICH2, RAD52, ZNF512, CCNDBP1, FN3KRP, TMEM92, STAT2, EEF1D, LCOR, SLC38A1, PATJ, TCF25, MITD1, ZNF263, LAMA3, SLC22A5, C1orf174, CWF19L1, ABCC2, GCDH, TOP6BL, ZNF586, TRMU, SEC22C, CACTIN, TRIP11, DOK4, NBPF15, ANAPC16, RAN, PPP1R12C, TSC22D2, PITPNM1, PRMT9, MARS1, DDX5, SNRPB, VEPH1, COL4A4, KNSTRN, MTMR14, PKM, GPSM2, CPLANE1, KYAT1, DPAGT1, HYCC1, CDK11A, SKA3, MAPK4, METTL25B, ZNF142, CSRNP1, FBXL4, SOD1, NXPE3, MPP3, RBM3, DHDDS, CAPRIN2, FANCG, C14orf93, TOE1, IFI44, ZDHHC6, ABCC5, MPPE1, CEP170, SMOX, CFAP410, PHPT1, ACBD5, MYPN, PCNX1, ZRSR2, HEMK1, ZNF529, SLC29A1, WASHC2C, COL4A3, GBA1, NAA16, NFATC3, ADCY9, PLD1, AIMP2, TTC7A, SMG8, PPHLN1, UCK1, RHNO1, DHX9, ZCCHC8, CTC1, LTBP4, PHKA2, TYW1, CEP192, METTL3, ZNF782, RNF146, USP13, SNX13, ERBB2, PPP6R3, ZMYM2, HDAC10, UBE2F, ITPRID2, ARGLU1, UBE2Q1, PSMD11, FBXL6, UROS, MFSD12, NRIP1, PSG4, TRPS1, EIF4A1, CCDC138, INIP, CDADC1, HARS1, DZIP1L, SYNRG, AMDHD2, CLK1, BIRC5, PTBP1, LGMN, GIT1, MACROH2A1, ENSA, NPR2, ZFYVE16, HJURP, HERC3, SKIC2, CTSZ, PPP1CB, NOLC1, POMGNT1, TAF15, GGCX, RFNG, SEC24C, ZSWIM8, SLC26A11, TANGO2, UBE3A, EXOSC10, TRAPPC2, GPKOW, ARHGEF2, ZNF337, GTF3C2, CHORDC1, MPHOSPH9, TUBGCP6, CDC42BPA, ARPC4-TTLL3, GSE1, GOLT1B, ADPRM, STX1A, USF3, ENDOV, ACTMAP, UBE2C, AKAP10, KIF13A, ZNHIT1, SF3B1, CC2D1B, SEZ6L2, POLDIP3, PC, UQCC6, LRP8, CAMKK1, OBSCN, BTBD1, AMPD2, MIF4GD, UBXN7, ZNF7, PDK1, PPM1M, BAP1, CTPS1, IL1RAP, WDR81, GALT, FRMD8, LRRFIP1, UBE2T, BMPR1B, LRRFIP2, EZH2, BRPF3, ING4, ZNF195, ALG13, SUGP1, TXNDC11, LMO7, ARMC6, CARS1, TOP3A, SCLY, TIPIN, CCNL2, AREL1, YEATS4, MEN1, TPRA1, CSNK1E, SLC37A4, CDK10, MUS81, NUP62, SAT1, OSGEP, C1S, SCRN2, TMEM184A, ARHGEF40, NDUFAF5, KMT2D, FAM111A, CEP350, GDAP2, ACADM, IL15RA, CCS, BCL2, ESAM, TAFAZZIN, PHF21A, TPK1, RAPGEFL1, PSMD9, TAF1C, EEF1B2, NAPB, ARRDC3, CPNE1, DXO, ESPL1, C17orf75, B4GALT4, SFI1, FKBP14, MAN1B1, CAAP1, TFIP11, PIDD1, RPAIN, TMEM161B, LMAN2L, USP34, TMEM220, MARVELD1, DDX39A, CRTC1, KLHL17, NAPRT, TSEN54, DAP3, CREBBP, ZNF641, HELQ, MIS12, TTC14, EXOSC2, SETD5, TUBGCP5, RNF31, NOD1, OPTN, PABIR3, UST, DOCK10, EIPR1, LETMD1, POMK, SIPA1L3, RBM4, SH2D6, STK40, ELF3, MYO6, ANAPC4, MR1, CFL2, CCDC57, FBXW4, LARP7, TAX1BP1, EPS15L1, AURKB, POLR3E, MRPL55, ZNF783, ZNF250, BIVM, MTF2, NICN1, MEIS2, EIF2AK4, PLA2G15, PAPPA, ZNF300, NUDT2, ENOSF1, KLC1, PAXX, MICALL1, EPHA5, FAM133B, MTCP1, TMC6, ZEB2, PRPS1, MEIS1, COL27A1, RNF185, DDIT3, TBCEL, OPLAH, SHMT2, ASAP1, ABCD4, PRAME, P4HB, MED15, ENGASE, SNRNP70, FIGNL1, DBNL, RHPN1, WDR83, MYL6, FAHD2A, RANBP3, TMEM267, POLK, SAP30BP, GMPPB, ZGRF1, FEZ2, ZNF140, PDE8A, ALPK1, SS18, TMEM177, TMCC1, FHIP1B, ITGA3, KIAA1549, ZC3H11A, THUMPD2, NUDT13, CCNK, PIGA, CLPTM1L, BRD9, ZNF473, WDR90, WDR24, CENPK, KHDC4, TRIP12, ETFA, SLC67A2, COQ4, PBX3, HRAS, ERCC3, TYK2, PISD, HSPD1, RPE, FAM20B, TMEM68, HAUS5, PNISR, CCDC78, OSBPL1A, FUS, FADS3, MTRFR, GADD45B, ATXN2L, ACY1, SPATS2, FAM135A, ZSCAN25, HPSE, NPAS1, SIRT7, SCLT1, HNRNPH3, PSRC1, FBXO5, LRPPRC, SYNJ1, CELF1, GORASP1, NCK1, STRN4, MLLT10, TMEM161A, ZCCHC4, MSLN, CEP44, PPP2R2B, IVNS1ABP, NFKBIE, PRSS16, BCL2L11, MAN2A2, PRPF39, USP35, NDOR1, PAG1, ALS2CL, ZNF367, STX16, WDR4, YDJC, CARD14, CSNK2B, DAPK2, PCGF5, PFKM, PSMA4, NUDCD3, RUFY3, NME6, ACADVL, PHLDB1, U2AF1L4, TMEM134, ENTREP3, PSMC3IP, SH3TC2, OSBPL5, FAAP24, QSER1, RBM48, SEC14L2, AARSD1, ZFYVE27, ABTB1, SKP1, PRKCD, SPATA13, PACC1, SCMH1, ZNF721, QTRT1, CYP27B1, HSF4, STK16, HNRNPA1, ARL6IP4, MTERF4, ANP32E, HPCAL1, HM13, COPE, TRMT13, LPIN2, TET2, MATR3, CYP20A1, EIF4A2, CHD2, ZNF517, RPL3, PHF20L1, PYROXD2, USP25, PHF5A, KIAA0319, HROB, CCNF, GNB1, SLC66A1, FGFR4, NCF2, AP5Z1, GLT8D1, TBC1D8, PIH1D1, DONSON, SMAD5, TMEM259, CLASRP, CLCN2, DET1, DGAT1, GAS2L3, ATOSA, ICOSLG, PDIA5, MAPKAP1, AHI1, DNAJB11, VPS28, NTAQ1, MRPS11, CEP104, GUSB, NUP214, NSD1, TNFRSF1A, PARD3B, PNKP, TECR, SIRT6, MST1R, TRIM45, MRC2, C5orf34, OGT, KRAS, RNFT1, CACNB3, TALDO1, PEAK1, RPS24, TMX3, TECPR1, MGRN1, ZNF638, AFG2B, SBNO2, FHL3, HMGN1, DMAC2L, PMM2, DBF4B, ADGRD1, ORC3, CCNT1, PPOX, TMEM230, VSIR, ADGRB2, MAPK7, KIAA0753, SLC35A2, CBX4, PLK4, NABP1, MUTYH, CNKSR1, NBEAL2, DCAF15, RPS6KB1, MARCHF6, GPS1, XIAP, NUP85, MIMS1, CPM, PRKRA, PSEN1, THOC6, ZWINT, LY6E, CDK5RAP3, CASKIN2, RHBDD3, DVL2, TRMT6, PTGES3L-AARSD1, CENPV, CDKN2AIP, OFD1, ZBTB35, ARHGAP26, NCSTN, N4BP2L2, RSRC2, KDM6B, LIMA1, IFT140, TBC1D20, ACD, ISL2, MARVELD2, TNFRSF21, VRK3, GOLGB1, STAU2, SFT2D1, SEMA4D, WDR55, ULK3, SREK1, RGL2, ZNF346, STAT3, DRG2, GGA2, TNK2, TRIM33, DALRD3, MARF1, NAT9, DNM1L, CCDC14, MAPK12, ZNF791, SMTN, CEACAM19, SAT2, UAP1L1, TPCN2, APBB2, URB1, TSTD2, PRP4K, PKD1, COPZ1, PRSS21, AGAP3, ATP13A1, CBARP, MED17, TTC23, SLC25A1, METTL16, MSTO1, LGALS3BP, ZDHHC16, ING3, HSP90B1, SNRPA1, SP4, CDS2, TSLIG1, DEPDC7, RGS12, AP1S3, CAMK2G, IL17RA, VPS18, DCLK2, PROSER1, WDR6, DLX1, GABARAPL1, MATCAP2, INPPL1, SPTLC1, ZDHHC11B, RAD23A, YAF2, NECAP1, SPRING1, MAMDC4, MARCHF7, FGD1, SDR39U1, SNX25, TSEN2, ATOH8, SGSM3, EPB41L1, MYNN, PLEKHA8, DDB2, TPM3, BECN1, ATPAF2, MOCOS, ZNF562, EPS8L1, MTA1, RICTOR, THOC2, COP1, MAP4K4, RPS9, RBM6, ZMYM5, ARID3B, IRF9, MUC16, QDPR, NSUN4, PILRB, NBPF1, RACK1, CARD8, HNRNPH1, SHFL, NRG4, CIRBP, CUTC, PLXNB1, GMIP, ZNF215, NONO, PANK1, STRIP2, IMMP1L, TRERF1, DEDD2, HLA-DMA, ITGA5, MORF4L1, BZW2, PYCR2, RPS18, TBC1D10A, FBXW8, PCSK9, RASSF8, C11orf24, TRA2A, AP4M1, NR4A2, QTRT2, TDRD9, ESRP2, ZNF695, KLC2, KAT6B, STING1, BHLHE40, NRBP2, PRC1, DHODH, MGAT4B, NUP42, PRKCSH, ARMH3, EXTL2, MICALL2, TEX10, PRPF38A, EVPL, ATG13, METTL17, PEX16, ENKD1

Column: jcb_202512170_datas2.xlsx-siNups_int_vs_siCon_int-geneSymbol
Genes (706): MRPL55, LTBP4, PPP1R12A, SAT1, OPN3, HROB, GPHRA, ZNF641, ARID3B, TNS1, CPNE2, NDST1, MARVELD2, SELENBP1, KIAA0319, CLN6, UTP25, RPL17, TSPAN10, BRF1, MSANTD7, CHD1L, UPP1, NBEAL2, TC2N, TIMELESS, RNF212, EXOSC10, ZNF714, GRAMD4, ARHGAP23, SYT12, MTMR2, CDKL5, NTMT1, VPS51, GDA, SH2D3A, TMEM177, ADAT1, ERLIN2, KCTD18, NAA16, RPS6KB1, ULK3, SRBD1, MPI, DRG2, SLC37A1, TMEM134, RFWD3, EIF2AK4, AMMECR1L, RIC1, TMEM41A, OGT, ZNF26, ZNF565, NEMP1, POLQ, TMTC1, SCML1, PACS2, SEC16A, IFI44, TMTC4, HMGN1, LIN7B, ATG10, AMPD2, RNH1, CSNK1E, TUBGCP6, NEDD4L, CEP72, DYRK1A, ESYT2, CCDC91, CDK11A, ACTN4, PLD2, TAF5, TSLIG3C, MACF1, TIAM2, CAPN15, FAM133B, ATAT1, NXF1, AGO1, STAU2, ZNF213, IMPA1, DDX1, PSMC2, ECHDC2, GAS2L3, ZNF79, SFT2D2, DNM2, WDR59, DDAH1, NCAPG2, SENP7, HDAC8, REXO5, MICALL1, FASTK, SLC7A6, EML2, BARD1, HNRNPA2B1, GCAT, NECAB3, DENND5A, SAT2, UBE2J2, ACADM, NAA25, SLMAP, CEP63, POMGNT1, ZDHHC14, UGP2, TRAIP, NAE1, ERGIC1, PRPSAP2, CTSZ, SLC38A6, SH3TC2, CNNM3, LRRC14, CACNA2D3, KIF13A, SACM1L, KIFC3, HACE1, SPAG16, CCDC66, COPE, MORF4L1, DOK4, USP35, TRIM45, VEZT, TERF1, SCARB1, RPGRIP1L, PIDD1, LRPPRC, EFCAB14, LRRC49, FUOM, DNAJC16, NONO, LARP1B, DEDD2, CARS1, MTG2, CCNDBP1, VPS13B, TMUB2, ATPSCKMT, MINDY1, PDCD10, KLHL17, UBAP2, UBAP2L, GTF2H2C, FBLIM1, RGL3, FBXW8, HEATR6, KIF21A, CDK12, VCP, ZNF527, TMEM230, EIF4A1, RGS12, DNAJC21, DPY19L3, ERAP2, ZFPL1, PTP4A1, STRIP1, C2CD2L, RAD52, TPM4, ST7L, MCM8, CMC2, FGGY, CNPY3, TLN2, HES4, TPRA1, COL25A1, DMPK, THBS3, SH3GLB1, ERBIN, BIVM, GLMN, SLC38A7, JTB, ZFAND1, ZSCAN31, IMPDH2, APH1B, CTNND1, PRDM10, SUOX, DCAF7, DENND4C, GPATCH4, NPAS1, RSRC2, GADD45B, RANBP17, CHEK2, ICMT, ZNF140, CYB5R5, PLXND1, ERC1, CDK5RAP2, TBCE, FGFR1, BTAF1, SLC29A2, ARIH2, GMPPA, RAD51D, SNAP23, QARS1, ZNF783, CLPTM1L, ZNF559, NAV1, CREBZF, FLNB, NEK1, SYNE2, EGF, ZNF654, ABCC5, MSL3, GORASP1, MGST3, TSPAN31, BAHCC1, FGD1, DHX58, SPEN, ENTREP3, GPAA1, GALT, BICC1, MBTD1, IP6K2, RPL8, RNF121, SFI1, PDSS2, YIPF3, DPH7, KIF2C, BMPR1B, SAMD11, NUMA1, RAN, DDX51, CEP128, KDM8, CEP57L1, PLK4, CUX1, DEPDC1, TBC1D20, PACRGL, NEK4, CCDC78, CAPRIN2, NCS1, NLRC5, ACLY, NUCB2, SLC37A4, LRIG1, CENPK, LARS1, HMOX2, FH, SLC37A3, STOX1, IGHMBP2, HSPD1, DENND2B, IKBKB, ERCC3, TSLIG1, DMTF1, DDX27, NRG4, RGL2, AFMID, GTF2H1, GARS1, TMEM150A, TECPR1, PC, WWC1, DALRD3, SPOP, KYAT1, ZNF195, SH3BP5L, IMMP1L, ABHD14B, COL4A4, PLEKHA8, RPS15, SLC10A7, TTYH3, STAT2, NFRKB, LMO7, ZNF778, CCDC14, DCBLD1, PRMT7, RNASET2, ZXDC, PEF1, GABRA3, NPHP4, TMC6, MAX, RUFY2, CLN3, CPSF4, CCDC88A, FUS, ARNT2, MTRF1L, WASHC2A, PATJ, TNFAIP3, IFRD2, MEIS1, PARD3B, FAM135A, TXNDC11, SORBS1, HJURP, CTBP2, FGFR4, PISD, ADAMTS6, EXOC3, HOXC4, AAAS, RRM2, NEXN, ST7, DUSP22, HMGCL, SESTD1, TMBIM6, CHPF, TAPT1, FHL3, SKP2, HSF2BP, CLK4, UIMC1, KANTR, SEMA4D, TTLL3, DHODH, SPECC1L, THOC2, SH2B1, NDUFB2, PDIA5, CLASRP, CDK4, ARHGAP4, ABCB8, MLLT10, YEATS2, MARVELD1, VPS29, ABCD4, ZNF789, SLC30A6, NOD1, STOML1, ZNF280D, DUSP12, GNPDA1, NELFCD, POMT2, EPB41L1, MAP3K7, NISCH, DIAPH3, KDM1B, EPN2, PHB2, POLL, SBF1, NPRL3, ATP11A, PPOX, BCO2, DGKQ, ATP9B, QRSL1, HMGXB4, GNB1, SNAP25, PIP5K1C, SORBS2, INPP1, PHYHD1, FANCL, UQCC6, HLA-DMA, HM13, WASF1, MED30, NCOR2, SPTAN1, ERMARD, SMC4, IPPK, MYO6, GPS1, RPL4, WDR37, METTL25, MATCAP2, KDM3A, FANCC, BRIX1, CAMKK1, RNF144B, HLA-A, EWSR1, UBE3A, CIMAP1B, U2AF1L4, WDR6, QPCTL, EFTUD2, KLHDC4, CRTC1, SLC25A10, ZNF346, RBM6, C8orf58, ALKBH3, CNDP2, TKFC, LRRC51, MPDZ, METTL22, PLSCR3, DYRK1B, CPLANE1, INTS11, PNKD, MTF2, TAPBP, PLD3, ZNF304, RNF2, CDC42BPA, ATP6V1H, ERMP1, P2RX6, INTS4, USP54, MLXIPL, TAF1D, ABHD5, SAP30BP, AGO4, SLC25A1, COP1, GOLGA4, PIP5K1A, FDXR, ACTG1, AKR1A1, NIPA1, CCDC18, SDR39U1, MAGED2, LRRFIP1, SH3RF2, SEPTIN6, HMGN3, FKBP11, FAAH2, RCC1, WNK2, ARHGEF40, NICN1, POLR1D, MRPL42, PARP10, PPP6R3, TTLL5, ZNF239, NSMAF, MYPN, NCSTN, KAZALD1, NUDT22, ARHGEF2, MARCHF7, AKAP10, HPS1, ZNF23, CDKL3, BCL2, SHPRH, TMX2, CDC14A, CYP2R1, THUMPD2, DDB1, C4BPB, TP53I13, NCAPD3, CCDC7, GPR161, CLOCK, KIF24, GLE1, FGFR3, NBPF10, UBR3, MCF2, FAHD2A, ASPH, FOXP1, ASXL1, ZNF532, EDEM1, CTC1, MAPK6, COPS3, KIAA1549, POLDIP3, ZNF215, FBF1, TMEM62, RANBP3, SH2D6, ZGRF1, TJAP1, EXOSC8, DDX46, PKD1, STAT3, FANCM, TCFL5, CCDC57, TCEANC, POLM, MOCOS, LRP8, EPGN, STX3, MMP17, MYCBP, DBNL, RC3H2, GLYCTK, USP43, SP140L, ENDOV, NUP214, SUB1, DHX35, CCDC126, ZNF430, GALE, PHLDB1, ATP11B, TPM1, UBN2, NARS2, TFRC, MAEA, ACAD10, ZNF133, DET1, ELOC, CRIM1, PKD1L2, CDS2, ALDH18A1, ADGRG2, GRB10, HYCC1, HAT1, AAMDC, RAB17, POMZP3, PI4KB, TAF1, TAFAZZIN, NR1H3, ATXN7L2, CERS5, GUF1, ZNF821, ST6GALNAC4, CCDC112, ARHGEF19, MDN1, SERPINB6, ZC3H11A, FAM13A, ZNF692, RABGGTB, PBX4, NAP1L4, MRPL21, SLC6A9, DPP7, MICALL2, AUH, TRIM33, MTMR1, EXTL2, ARMC6, ZBTB38, RRP8, ANXA6, SLC22A5, ZNF721, ATXN2, AP2B1, SLC25A26, TBK1, MTO1, EVPL, JARID2, KLHL35, NUP50, CCDC125, SPIN1, DIP2A, ZUP1, CAP2, STK40, CEP162, AURKB, HPD, SIRT6, SFMBT2, TNK2, POLG, PRKCZ, KLC1, GBA1, GTPBP3, HEATR5B, TAF6, MB, CARD10, GPSM2, PTPRA, SNX14, PSMA4, FAHD2B, SLC25A39, NPEPPS, PTRH1, CCDC120, INPP5E, PACC1, USP13, ZMYM3, INTS13, NUBP2, ARHGAP26, HBP1, CUEDC1, ZYG11A, LPCAT4, RTEL1, OGFOD2, IQSEC2, APBB2, ZMAT3, AP4M1, SENP2, TAB2

Column: jcb_202512170_datas2.xlsx-siNups_int_vs_siCon_int-gene_name
Genes (707): UIMC1, YEATS2, RNF121, NBPF10, ABCB8, NUCB2, HMOX2, SH2B1, ZXDC, ZFPL1, ERC1, RNF2, KDM3A, UGP2, DHX58, CENPK, POLDIP3, SACM1L, PACC1, NISCH, TMEM62, NEMP1, GADD45B, ABCD4, DGKQ, DIP2A, CPSF4, FGGY, KIAA1549, RPL17, CDC14A, BCL2, UBN2, CCDC14, PPOX, SLC25A39, HBP1, SLC37A4, CEP162, EPB41L1, DEDD2, FAM135A, RIC1, USP35, SLC25A1, TMC6, KIF21A, KIF24, TC2N, SLC29A2, SMC4, SHPRH, NCOR2, DNAJC16, ZNF789, GNB1, SAT2, IPPK, GDA, LRRC51, LIN7B, CLASRP, TAF6, DDX1, RGS12, HNRNPA2B1, TMX2, SLC22A5, HMGXB4, NUP50, FAM13A, CCDC18, HMGCL, FDXR, BMPR1B, CLN6, CCDC7, ATG10, CRTC1, HSF2BP, AKAP10, MORF4L1, LPCAT4, GALT, ACAD10, NEXN, COL25A1, HEATR6, ACTN4, ASPH, WASF1, MARCHF7, REXO5, LRRC49, MICALL2, RAD52, CCDC66, COPS3, KLC1, HLA-DMA, PC, FGFR3, DENND2B, MEIS1, EVPL, CCDC57, INPP1, MDN1, SNAP25, ENTREP3, RNF212, HES4, SLC25A26, SEPTIN6, SP140L, HMGN3, ESYT2, DENND4C, BICC1, ERLIN2, INTS4, CCDC88A, PDSS2, ATP11B, QARS1, AURKB, FGFR4, RRP8, KIAA0319, OGT, PPP1R12A, RPS6KB1, TAPT1, SAP30BP, MCF2, STRIP1, FBLIM1, ADGRG2, MICALL1, KDM8, ZNF654, GUF1, TMEM134, NAA16, BARD1, SLC25A10, DET1, CRIM1, CERS5, SFMBT2, SAMD11, EIF4A1, GMPPA, RAB17, TNFAIP3, SDR39U1, NUP214, ANXA6, P2RX6, CNDP2, KYAT1, MPDZ, MCM8, TP53I13, PDCD10, TAPBP, SYNE2, ZMYM3, NXF1, GOLGA4, TPM4, EML2, NECAB3, GPS1, AMPD2, LARP1B, GTF2H1, CAPRIN2, MTMR2, PRKCZ, CAST, SH2D6, CCDC126, ZNF195, NLRC5, RBM6, TAFAZZIN, EGF, GPATCH4, CYP2R1, MMP17, SELENBP1, CARD10, SLC37A3, FAAH2, CAP2, FANCC, ZUP1, ARHGEF40, DMPK, ARID3B, BIVM, ELOC, PLD2, MRPL21, GCAT, FLNB, NCAPD3, MAGED2, STAU2, PRMT7, CEP72, UBE2J2, INPP5E, PKD1, TCFL5, PNKD, PARD3B, HROB, ZNF565, EPGN, SCARB1, CNPY3, FAM133B, WASHC2A, NICN1, UBAP2L, NPRL3, VPS29, EIF2AK4, SORBS1, TRIM45, DUSP12, KIF2C, NAV1, DCAF7, DNM2, PLD3, TAF1, NOD1, KLHL17, DCBLD1, YIPF3, AP4M1, ZNF346, USP13, TNS1, MGST3, SFT2D2, NPAS1, FBXW8, TMEM230, LRP8, SYT12, GPHRA, RANBP17, CAMKK1, DENND5A, PARP10, CDK4, RPGRIP1L, HSPD1, CMC2, NELFCD, GTF2H2C, PIDD1, SLC7A6, ERCC3, MRPL55, HLA-A, TSPAN10, MARVELD1, TMEM41A, TUBGCP6, ZNF692, ZNF304, ZNF215, SPOP, ERAP2, CLOCK, HM13, INTS13, UTP25, CDKL5, CEP128, ADAT1, MACF1, GNPDA1, CDKL3, NSMAF, FAHD2A, CCNDBP1, IFRD2, PIP5K1C, DPP7, IMMP1L, LRIG1, DNAJC21, IP6K2, SKP2, KAZALD1, DPY19L3, APBB2, EXOSC8, MED30, SPTAN1, TSPAN31, CEP57L1, EWSR1, CHPF, MLXIPL, RPL4, U2AF1L4, LARS1, MATCAP2, ZNF133, ZFAND1, NBEAL2, SEMA4D, GRAMD4, STAT3, CDK12, RNASET2, TSLIG3C, ATP11A, SPECC1L, POLR1D, UBR3, HMGN1, VEZT, BRF1, PPP6R3, RANBP3, PKD1L2, ARHGEF2, CUX1, ZNF783, GLYCTK, PACRGL, RUFY2, SUB1, METTL22, NPEPPS, AAMDC, IGHMBP2, TTYH3, ZNF280D, FANCL, AP2B1, HACE1, NAP1L4, ATAT1, CHEK2, MYO6, TPRA1, NAA25, RABGGTB, AKR1A1, IMPA1, ZNF213, HOXC4, MTF2, RAN, ARHGAP26, ABHD14B, IFI44, TFRC, TAF5, SNAP23, EDEM1, PIP5K1A, ECHDC2, TAF1D, RGL3, CCDC91, BAHCC1, CPNE2, NAE1, MSL3, IQSEC2, MRPL42, CTNND1, NDST1, FUOM, TTLL5, PLEKHA8, MTRF1L, CUEDC1, TBC1D20, MAPK6, KCTD18, ZMAT3, BTAF1, GARS1, CLPTM1L, RC3H2, TIAM2, KANTR, DBNL, ARHGEF19, CCDC112, USP43, MLLT10, CAPN15, DHODH, CEP63, EFTUD2, COPE, COP1, MOCOS, DHX35, FANCM, CNNM3, GPSM2, RFWD3, CYB5R5, MYPN, POLL, POLG, PISD, STAT2, NEK1, PHB2, WDR37, SH2D3A, SLC38A6, CCDC125, RSRC2, MSANTD7, CLK4, FBF1, RTEL1, BCO2, CACNA2D3, SLC30A6, STK40, DYRK1B, EFCAB14, ATP9B, POMT2, AFMID, ATXN7L2, ARIH2, PTPRA, MTG2, GLMN, NDUFB2, TCEANC, FASTK, DDX46, SPEN, MYCBP, CLN3, ZNF430, IKBKB, WDR59, PACS2, TMTC1, ZNF239, NFRKB, KIF13A, WNK2, TPM1, RRM2, STOX1, ZNF140, EXTL2, ARNT2, ALKBH3, RPL8, ACLY, PATJ, STOML1, RGL2, SPIN1, JTB, MAP3K7, CDK11A, MTMR1, TMUB2, DOK4, SENP7, POMGNT1, FUS, FGFR1, SIRT6, ERMARD, TSLIG1, SH3BP5L, NEDD4L, ZNF559, VCP, PRDM10, KLHDC4, PLSCR3, SLMAP, HPS1, ARMC6, LMO7, ACADM, SPAG16, LTBP4, RAD51D, ACTG1, PEF1, ARHGAP23, C8orf58, ZC3H11A, DDAH1, ZNF527, ZSCAN31, SUOX, HPD, CDK5RAP2, POLQ, OPN3, TRIM33, CARS1, EXOC3, PTRH1, ZGRF1, ERBIN, PTP4A1, STX3, RNF144B, MB, EXOSC10, TJAP1, LRRC14, ATXN2, GBA1, PHYHD1, NONO, CREBZF, ST7L, ZBTB38, METTL25, ZNF714, THOC2, QPCTL, ERMP1, ULK3, SAT1, ZNF778, CDC42BPA, TMEM150A, FOXP1, RPS15, SH3TC2, FGD1, GLE1, C4BPB, DYRK1A, CPLANE1, FHL3, UBE3A, TMTC4, MPI, THUMPD2, USP54, NCS1, FKBP11, KIFC3, POMZP3, GORASP1, UQCC6, PI4KB, LRPPRC, DDB1, GAS2L3, KLHL35, IMPDH2, PDIA5, DEPDC1, INTS11, SNX14, SLC6A9, COL4A4, GRB10, NCSTN, FAHD2B, TBCE, GALE, SENP2, MTO1, MINDY1, ZNF26, SFI1, HJURP, AAAS, JARID2, DDX51, SH3GLB1, ADAMTS6, NUBP2, GABRA3, LRRFIP1, SCML1, NARS2, AMMECR1L, KDM1B, ZYG11A, UPP1, DRG2, TKFC, QRSL1, NUMA1, WDR6, ST7, CIMAP1B, NUDT22, GPR161, TLN2, ZNF532, NPHP4, PHLDB1, ASXL1, PLK4, PLXND1, TXNDC11, PBX4, HYCC1, VPS51, DDX27, OGFOD2, CCDC120, ZDHHC14, SORBS2, SLC38A7, HDAC8, TTLL3, ABHD5, ZNF641, MAEA, PRPSAP2, ZNF721, DUSP22, DIAPH3, SESTD1, SLC10A7, MBTD1, ZNF821, VPS13B, SLC37A1, ERGIC1, ATP6V1H, HEATR5B, ENDOV, NTMT1, TIMELESS, UBAP2, HAT1, DMTF1, ALDH18A1, CTC1, CTBP2, ICMT, PSMC2, RCC1, ZNF23, CSNK1E, TAB2, GPAA1, DALRD3, SEC16A, SERPINB6, WWC1, FH, NRG4, TRAIP, ST6GALNAC4, CTSZ, NR1H3, EPN2, ATPSCKMT, RNH1, PSMA4, ARHGAP4, THBS3, SRBD1, TMEM177, MAX, TNK2, SBF1, AGO4, NEK4, ZNF79, SH3RF2, NCAPG2, CHD1L, POLM, GTPBP3, NIPA1, C2CD2L, APH1B, MARVELD2, DPH7, AGO1, TECPR1, TBK1, TMBIM6, TERF1, AUH, CDS2, ABCC5, BRIX1, CCDC78

Column: jcb_202512170_datas3.xlsx-siRNA_changes-id; jcb_202512170_datas3.xlsx-siRNA_changes-gene_name
Genes (424): BRIP1, HELLS, SLC5A3, PRR22, ORC2, KLHL5, AKR1C1, ACSL1, COQ5, EPB41L4A, DLL4, RPL34, ZCCHC24, SPATA24, INSIG1, RPL12, HBEGF, SLC12A6, ZNF512B, MAP1B, STEAP4, MMGT1, TP53INP2, KCNT2, TNNC1, EMP1, SYTL4, TEX19, NDUFB6, SCD, MEOX1, TRIM22, NECAB3, STYX, MASTL, KRT15, LIN54, BBC3, FGD3, IL6R, TMCC2, GBP3, FAM219A, OAS1, BEST3, EYS, PANX2, PCMTD1, DNAH3, H2AC8, CD180, BTLA, ADAMTS4, UNKL, LATS2, AKNA, KIF17, SKP1, FAM222A, SLC7A11, KPNA3, INPP5J, ARFGEF1, FTH1, MLXIPL, TGFB3, TUSC3, DLAT, KIF3B, FAM53A, KCNK3, OGA, MARCHF9, PLCD4, IGSF3, SPCS3, SCARB1, LURAP1L, ZNF697, HLA-DMA, ARL13B, DLX3, SNX33, LAS1L, ZBTB39, TDO2, ZNF675, SH2D6, CYP3A5, PCSK9, GGT1, MGAT4B, SMPDL3A, LMO1, SLC22A5, TSHZ2, NR3C2, CYP4F11, ANO2, GOPC, ARRDC4, HTRA3, NKRF, ADGRG1, ZNF736, PCYOX1, ETFDH, CCDC51, RPS6, CNGB1, VWA7, PIP5K1B, DYSF, LMTK3, HSF4, STN1, UGT8, BTG2, PTBP2, HSPA6, ZDHHC13, ART5, PROCR, UGDH, ARHGAP12, F11R, GPRIN1, TNFRSF21, AGFG1, SLC35F3, SLC35G1, ELAVL2, CEP126, ERO1A, GDAP1, KLHL35, TM7SF3, KLHL42, RFC1, SYT7, ANKRD2, C10orf90, FZD7, FAM50B, BDKRB2, ALDH3A1, WFIKKN1, CENPQ, SPTLC3, P4HA3, ETNPPL, CES3, LRRC8B, F8, MOB3A, E2F2, CHRNA5, EGF, MYO5B, ZBTB41, RPS3, MFAP5, AGR2, FHL1, PEX11G, ZNF28, FAF2, AGER, ATP1B1, NKIRAS1, TSC22D4, STXBP6, H2BC4, ASTE1, SRGAP1, HIPK3, CLIP2, SPINK4, TRMT2B, TGM1, PHTF1, ANGPTL2, TYRP1, BCO2, CMAS, MANSC1, SLC12A8, SCARA5, FDXR, CPEB3, VWA5A, GCNT2, TGFB1, EPHX1, EARS2, H2AC6, HSPA1L, ENO3, ANO6, GRAMD1B, EPB41L1, CSPG4, VSTM1, HMGCR, GLP2R, CHRND, AKR1B10, AIDA, SLCO3A1, MATK, ITM2A, ALDOC, PDIA6, NUP153, SOS2, ZNF467, EPPK1, ZNF544, HAS2, TJP3, SLC6A8, SPRY3, NCCRP1, NES, MCM3AP, XRCC4, BACH1, AREL1, SMIM14, ABTB2, FOXL2NB, NPY4R, HOXB6, DDR1, TNRC6B, SUDS3, SCPEP1, ZNF761, TGFBR2, OSGIN1, MFN1, RNF182, ELF2, COL9A3, KLHDC10, RNASEL, CD53, MMRN2, CRISPLD2, ARNT, ARHGEF40, CAPN5, FZD4, NAT14, BCL6, GCLM, LXN, HABP4, ENTPD7, PECAM1, ARHGAP1, RPL32, UPK3B, NCEH1, FAM171B, CLDN12, FHDC1, HIF1AN, ABCG2, RPS15A, SLC44A4, DMBX1, TLR4, LRP11, MMP24, SYNM, CPM, PELI1, SRGN, FBXO28, FKTN, HPSE, CTSF, TNFAIP1, MYOM1, CAPN1, P2RX6, GMFB, ELOVL6, NAA15, CBFB, CLCN3, GDA, MUC16, WASL, CLEC7A, RNF168, SERTAD2, ENPEP, RORC, VAV3, HSPA1B, SLC39A8, GAN, PTGR1, H2BC12, HLX, GPNMB, RETREG1, GEM, FAM161A, ARL6IP5, RAB27A, SDC1, HSD17B11, KCNQ1, PLAU, ZBTB12, ARSB, MN1, DTL, GBP2, SCAMP5, ST6GALNAC4, NEK4, INPP5D, POLD3, CASP9, ORAI2, CDH5, AKR1C3, LONRF2, ZNF468, TXNIP, TDG, HAUS4, CCNG1, HEATR5A, STAT2, KATNAL2, ARHGDIB, IGSF8, PHKA1, GPRC5A, RAB8B, ELL2, ACAP2, RAP1GAP, CYP4F12, TOGARAM2, DCAF12, KISS1, SRGAP3, TLR6, C15orf62, FGFBP3, CRYBG1, DIP2C, ADAM17, STRADB, SLC25A23, KDM7A, MARVELD1, P2RY11, CALHM2, GJA5, FSAF1, HSD17B8, ITPR2, NUP62CL, ZNF222, EPHA2, IGFBP3, VMA22, H4C8, RPS27, MYORG, RPL13A, GNPDA1, UHMK1, PPIF, CDKN2B, NPAT, TMEM167B, NXPE3, ZNF75D, PLA2G4A, ADARB2, FUCA2, ECHDC3, DAPK2, PCDHGA1, ISG20, TMEM250, SPOPL, KIF13A, CSKMT, CORO6, TCN1, EEF2KMT, STK38L, CYRIA, PPEF1, SRXN1, PIGK, TNFRSF10B, ZNF114, SPPL2A, SLC20A1, TP53INP1, CDK14, HSPA1A, CAAP1, JAG2, DPYSL2, UNC5B, NCAPG2, C1QTNF6, LPAR5, EDEM1, UNC13A, TNXB, RASSF1, SUSD2
